Paper: PMC11600625
Gene lists read by software from the paper's tables and supplementary files (Rummagene). Names were converted to human gene symbols, whatever the organism studied; row order is not kept.

Column: 40359_2024_Article_2195.nxml-Table_1-Participants
Genes (9): SP8, SP7, SP4, SP9, SP6, SP1, SP3, SP5, SP2
